Paper: PMC12256262
Source: Rummagene, which extracts columns of genes from supplementary tables. Genes are given as human symbols even where the study used another organism, and not in the table's order.

Column: 41388_2025_3413_MOESM6_ESM.xlsx-CRISPR_Screen-Unnamed_0
Genes (551): A1BG ABCA5 ABCC5 ACAP1 ACE ACLY ACOX1 ACRV1 ACTBL2 ACTL8 ACTR8 ACVR2B ADAM28 ADAMDEC1 ADAMTSL3 AFTPH AKNA AKR1B15 ALDH3A1 ANAPC16 ANKRD12 ANKRD6 ANXA2R AP3D1 ARAF ARHGAP12 ARHGAP23 ARMH1 ARSA ARSG ATF5 ATG12 ATMIN ATP6V0E1 ATP6V1G1 ATP6V1G3 ATP8B3 ATXN7 BAIAP3 BAP1 BATF2 BBS12 BEST1 BLOC1S4 BLZF1 BMAL1 BMP15 BRMS1 BTD BTG3 BTN1A1 C18orf32 C18orf63 C19orf73 C1QL4 C1orf185 C20orf144 C5AR1 CABS1 CACNG2 CADPS CALML6 CAPRIN1 CCDC136 CCDC138 CCDC180 CCDC185 CCDC22 CCL14 CCL17 CCL20 CCL23 CCL3 CCNB2 CD200R1L CDC14B CDC20 CDC25B CDC25C CDK3 CDK5RAP2 CDON CDR2L CEP78 CETN2 CFAP61 CFHR2 CHRM5 CHSY3 CLEC17A CLEC5A CLIP4 CLPX CLRN1 CLTB CMTM2 CNNM2 CNPPD1 COL6A3 COMP COPZ1 COQ2 COQ5 COX4I2 CRABP1 CREB3L2 CRTC2 CRY2 CRYZL1 CSPG5 CST2 CTAGE4 CTSZ CWC27 CXCL14 CYB5R5 CYBB CYP4B1 DALRD3 DAOA DCT DCTN4 DDX5 DEGS1 DELE1 DGCR2 DGUOK DHDDS DHPS DIAPH1 DMBT1 DMC1 DMGDH DNAJA2 DNAJC11 DNAJC30 DOCK2 DSC3 DYSF DZANK1 EBP EIF4A1 EIF4EBP3 EIF4H ENPP6 ENTPD7 EPHA8 ERVMER34-1 ESYT1 ETF1 EVPLL EXTL2 EXTL3 FAF2 FAM177A1 FAM177B FAM217A FAM53A FAM9C FANCD2OS FASTKD3 FBF1 FBP2 FBXL4 FBXO10 FBXO38 FBXO7 FCER1A FGF11 FGFR1 FKBP6 FOXG1 FOXN1 FOXS1 GAA GAB1 GALNTL6 GARNL3 GBX2 GCNT3 GFOD1 GFRA4 GGH GLB1 GLI1 GNAI1 GNB5 GNG12 GOLGA1 GORASP2 GPATCH2L GPR37L1 GRHL1 GRIN2A GTF2E2 GTF3A GUK1 HARS1 HELZ2 HFE HHAT HIBCH HIF1AN HIPK1 HMCES HNRNPA2B1 HOXB6 HOXC10 HPCA HRH4 HSD3B1 HSH2D HSPB9 HTR1A ICAM4 IER3IP1 IFI27L1 IFNGR2 IFT57 IGF1R IGFBP7 IKZF1 IL13RA2 IL17REL INPP4A INSYN2A IPO5 IQCF6 IQSEC1 IRAK3 IREB2 IRF2BP2 ISL1 ITGAL ITGBL1 ITIH3 IVD JCAD KARS1 KAZN KCNIP1 KCNK15 KCNK17 KHDC4 KIF18A KIRREL2 KIT KLHDC3 KLHDC4 KRTAP10-12 KRTAP4-11 KRTAP5-3 LANCL1 LAPTM5 LCLAT1 LDB1 LGALS3 LHFPL6 LILRB3 LMOD3 LONRF3 LRP5 LRRC45 LRSAM1 MAGEB4 MAN2A2 MANEA MANSC4 MAPK12 MAT2B MDH2 MED7 METTL25B METTL4 MIPEP MLYCD MMD2 MMP28 MR1 MRPL14 MRPL17 MRPL21 MRPL41 MRPL51 MRPS18B MSANTD1 MT1A MTCH2 MTSS2 MUC12 NABP2 NCLN NDUFAF8 NECAB2 NEK8 NEXN NFKBIB NFU1 NHEJ1 NIPSNAP2 NLRC3 NLRP12 NOTUM NR0B2 NR2F1 NRG1 NRROS NSUN4 NT5DC3 NUDT13 NUDT22 NUS1 OAS3 OC90 ODF4 OGFOD3 OLFM1 OLFM2 OLFML1 ONECUT2 OR2C1 OR2T33 OR3A3 OR4C16 OR52N2 OR5A1 OR6C65 OR6N1 OR8U8 OR9A2 OXNAD1 P2RY12 P4HA3 PACS2 PAK1IP1 PANX3 PAOX PBX1 PCDH10 PCDH12 PCNX3 PDXK PELO PHLDB2 PIAS4 PIGR PIK3AP1 PITPNM3 PITX3 PKP1 PLA2G10 PLA2R1 PLP2 PLPP2 PLPPR2 PMAIP1 POLR2H POM121L2 POU2F1 PPL PRG4 PRKCE PRMT7 PSG6 PSMD8 PSMG3 PTMA PTPN5 PTPRQ PUF60 PWWP3B PYCARD PYGO2 QSOX1 RAB27A RAB6A RAD51C RAI1 RALGPS2 RALYL RAP2A RAPGEFL1 RASA1 RBM5 RBMX2 RCC1L REEP3 RGS7 RIBC1 RNF121 RPL27 RPRD1B RPRD2 RPS25 RRM2 RRN3 RXRB S100A6 S1PR4 SALL2 SCAP SCGB1A1 SCNN1G SDE2 SEH1L SELENOI SELP SEMA6C SERPINA5 SETD1B SFXN1 SGCZ SGPP2 SIGLECL1 SKAP1 SLC16A1 SLC25A16 SLC25A37 SLC2A4 SLC30A1 SLC35A5 SLC3A2 SLC45A4 SLC5A12 SLC6A14 SLC9A8 SLF2 SLFN13 SLIT3 SMARCA2 SMC2 SMPDL3B SNAP29 SNX13 SNX19 SNX8 SOFU1 SOHLH2 SOX17 SOX30 SPANXN4 SPINK2 SPMAP2L SPTSSB SQLE SRC SRP19 SRPRB SRPX2 SSC4D ST6GAL2 STING1 STIP1 STKLD1 STMND1 STX11 SUCLG1 SULT1A1 SUSD4 SV2C SYT14 SYTL5 SZRD1 TAF5L TAS2R42 TBC1D23 TBC1D25 TBP TBR1 TBX22 TCEAL1 TCP1 TDRD7 TGFBR1 TGM3 THAP11 THBS3 TIRAP TLR4 TLX3 TMEM185A TMEM207 TMEM260 TMEM65 TMEM87A TNKS TNMD TNPO1 TOP3A TP53BP1 TPCN1 TRAPPC14 TRAPPC2L TRIM43B TRIM6-TRIM34 TRMT61B TRMU TRUB2 TTC22 TUBA3E TUBGCP6 TUT1 TUT4 TXN TYROBP TYW3 UBC UBE3D UBOX5 UCP2 UHRF1 UPF2 UQCC5 USF2 USP19 USP36 VCAM1 VMA12 VRK2 VRK3 VSIG8 VTCN1 VWA3B WBP4 WDR33 WDR45B WDR46 WDR86 WFIKKN1 WIPF3 WNT4 WNT5A WNT7A WWOX XRCC2 YARS1 ZBBX ZBTB1 ZBTB48 ZC3H12C ZCCHC4 ZFR ZNF143 ZNF221 ZNF497 ZNF534 ZNF540 ZNF584 ZNF627 ZNF628 ZYX

Column: 41388_2025_3413_MOESM6_ESM.xlsx-shRNA_Screen-Unnamed_0
Genes (576): A1BG AAK1 ABCB6 ABHD4 ABL2 ABTB1 ACACB ACAD10 ACADVL ADAM10 ADAMTS12 ADIPOR1 AGXT2 AIRE AKAP17A ALYREF AMPH AMT AMZ1 ANAPC2 ANG ANXA5 APC2 APOL4 AQP1 AQP11 ARHGEF19 ARHGEF6 ART4 ASB9 ATG101 ATG14 ATP5PO ATXN2L AVEN BATF2 BCAP29 BCL11B BCL2L10 BCR BFSP1 BLK BMAL1 BMAL2 BSCL2 BUB1B C1QC C2CD2 C6orf15 CA1 CAMK1 CAMK2A CAMKV CAPS CASP2 CBLN1 CBX4 CBX6 CCNT2 CCT5 CD163L1 CD300LF CD5 CD58 CD68 CDC20B CDC25B CDC42EP5 CDC7 CDH15 CDH23 CDK10 CDK2AP1 CDK5R2 CDK6 CDKN1C CDX2 CHAT CHEK2 CHRM4 CHST4 CIDEB CITED2 CKM CKS1B CLCA2 CLDN19 CLDN9 CLN8 CLSPN CMTM8 CNGB3 CNIH2 CNOT12 COL3A1 COMMD7 COQ8B COX6A2 CPT2 CRELD1 CRYGC CSNK1E CSNK2B CTBP2 CXCR6 CYP2C8 DCLRE1A DDI2 DDX23 DDX39A DERL3 DGCR8 DGKB DGKQ DGKZ DIDO1 DLL4 DMBX1 DNAJC7 DNAJC9 DPF2 DRAXIN DUOX1 EHMT1 EIF2AK1 EIF2B4 EIF4E ELAVL3 ELL ELMOD1 ELOB EMILIN1 ENTREP1 EPHA7 EVA1A EXO5 FADS1 FAHD1 FAM131B FAM204A FASTK FASTKD4 FAU FBXL12 FBXL17 FBXO15 FBXO27 FCN2 FFAR2 FGFR1 FMO2 FOSL1 FOXD4L3 FOXO3 FOXP3 FOXQ1 FRG1 FTMT FUS FXR1 FXYD1 FYTTD1 FZD6 FZD7 GABRE GADD45B GALNT10 GATA2 GATB GCGR GCK GCNT2 GFM1 GFRA4 GIT1 GJA3 GJA4 GJB4 GLB1L3 GNAO1 GNL1 GOLM1 GP9 GPATCH1 GPIHBP1 GPR141 GPR146 GPR61 GPR84 GRPEL1 GSPT1 GSTT2 GTF2B H2AB1 H2AC16 H2AC18 H2AC7 H2BW2 H3C11 H4C13 H4C8 HAGHL HASPIN HAUS1 HBD HBE1 HBG1 HBZ HDAC4 HDAC5 HIC2 HK3 HLA-B HLA-DQA1 HMBS HMCES HMGB3 HNRNPL HPR HSD17B1 HSF4 HSP90B1 HSPA1B HSPA1L HSPA5 HSPB6 HYPK ICE2 IDNK IFT20 IL17RD IL4I1 ILF3 INO80E IRF7 ITPKA ITPR1 JAK1 JAK3 KCNC1 KDELR2 KHK KISS1R KLK7 KRT31 KRT33B KRT35 KRT78 KRTAP10-6 KRTAP10-7 LAS1L LGR4 LHX6 LIG1 LILRB2 LIMK1 LIN37 LIPG LMTK1 LMTK3 LRFN1 LRRC3B LRTM1 LTB4R M6PR MACF1 MAGEB4 MAGEF1 MAL2 MAP2 MAP3K13 MAP3K14 MAP3K15 MAP3K4 MAP3K6 MAP4K2 MAPK13 MAPK7 MAPK9 MAPKAPK3 MAPRE3 MARF1 MAST1 MATK MCTP2 MED14 MED16 MED26 MFAP5 MICAL1 MID1IP1 MIF MINK1 MORF4L1 MPND MSANTD4 MSC MSL3 MTCH1 MTOR NAAA NAGPA NARS2 NCK2 NCR1 NCS1 NDUFA3 NDUFS7 NEK10 NEK4 NEUROG2 NFATC1 NFKBIA NKAPD1 NKX2-8 NME1 NME3 NME9 NMUR1 NOX3 NPBWR1 NR2F6 NRG4 NTHL1 NTRK2 NUDT1 NUMBL OAF OLA1 OPN4 OR10H1 OR1F1 OR52A1 OR6V1 OTOF OTOR PACS1 PAK4 PAOX PARD3 PARD6A PARK7 PAX8 PBXIP1 PCDH8 PCDHB1 PCNT PCSK9 PDE6G PDGFRB PDK3 PDLIM4 PDPK1 PDXK PEBP4 PEPD PER1 PEX10 PFKFB4 PGAP2 PHB2 PHF10 PHKA2 PIK3R1 PIM1 PIP5K1A PKD1 PKLR PKMYT1 PLA2G2E PLA2G3 PLCB1 PLEK2 PLEKHG3 PLK1 PLPP4 PM20D1 PMEPA1 PMVK POLD1 POLR1G POLR2L PON1 POU3F2 POU4F1 PPIF PPM1H PPP1R12C PRDM13 PRKCZ PRLHR PROKR2 PRPF31 PRPF40B PRR3 PSG3 PSMB8 PSMC3 PSMC4 PTK2B PTPN1 PTPRB PTPRK PTPRR PTRH1 PUF60 PUS3 PYHIN1 QTRT1 RAB11FIP1 RAB20 RAB26 RASL11A RBKS RBP5 RBX1 RCAN1 RCCD1 RCN3 RECK RGS8 RIMOC1 RNF113A RNF126 RNF181 RNF186 ROR2 RP1L1 RPLP1 RPP25 RPS23 RPS6KA1 RRM1 RUVBL2 SAFB SAPCD2 SAR1A SASH3 SBK1 SCGB3A2 SDHB SELP SENP1 SH2D3A SH2D6 SH3GL1 SHMT2 SIM2 SIRPA SLC13A5 SLC22A12 SLC25A22 SLC25A32 SLC25A47 SLC26A1 SLC26A3 SLC2A7 SLC2A8 SLC32A1 SLC35E4 SLC39A1 SLC39A3 SLC4A9 SLC52A1 SLC5A11 SLC5A5 SLC8B1 SMARCB1 SNRPN SOX1 SOX18 SOX3 SP2 SPACA5 SPATA20 SPCS1 SPEG SPESP1 SPOP SPOPL SPR SPTB SRF SRSF2 SSH1 SSTR3 SSTR4 ST8SIA5 STAB1 STK32C STUB1 SUMF2 SYNGR2 SYT2 SYT3 TACR2 TAPBP TAS2R1 TAX1BP3 TBX6 TEP1 TFF3 TGFA THOC5 TIE1 TIGD3 TIMM10B TIMM22 TK1 TLE4 TMC2 TMC5 TMED10 TMEM119 TMEM18 TMEM63B TNFAIP1 TNFRSF18 TNK1 TNNC2 TNNI3K TNP2 TNRC6C TPST2 TRAPPC9 TREM1 TRIB3 TSC22D3 TSLP TSPO TSPYL5 TSSK2 TTR UBE2B UBE2M UBE2R2 UBE2S UBQLN4 UBXN1 UCK1 UCKL1 ULK2 ULK3 UNCX UQCC2 UROS USP20 USP21 VEGFB VPS28 VRK3 WDR88 WDR90 WDR91 WFDC2 WHR1 WNK4 WNT1 WWTR1 ZFHX3 ZFYVE1 ZFYVE27 ZIC3 ZMYND15 ZNF317 ZNF449 ZNF512B ZNF572 ZNF618 ZNF648 ZNF688 ZNF70 ZNF76 ZNF774 ZNF800 ZWINT
